Source: Rummagene, which extracts columns of genes from supplementary tables. Genes are given as human symbols even where the study used another organism, and not in the table's order.

Genes (71): ACTB, ARSL, ATP5F1D, BIRC3, CCDC85B, CCL2, CCL3, CD3D, CD74, CLDN5, CREM, CST3, CXCR4, CYBA, DNAJB1, DUSP1, EEF1A1, ENTPD3, FOS, FTH1, GNLY, HLA-DRA, HSP90AA1, HSPA1A, HSPA1B, HSPA6, HSPH1, IER2, IFITM1, IGFBP7, JUN, JUNB, LUM, LYZ, MGP, MIF, MRPL23, MT-CO3, MT-ND1, MT-ND2, MT-ND3, MZT2B, NBEAL1, NCOR2, NKG7, NOP53, PCOLCE, PFN1, PLCG2, PPDPF, PRTG, RPL13, RPL7A, RPL9, RPS12, RPS2, S100A8, S100A9, SARAF, SCAND1, SCGB1A1, SCGB3A1, SFTPC, SLPI, SPP1, SRGN, THBS1, TPSAB1, TPSB2, TPT1, TSC22D3
Column: 13059_2019_1906_MOESM7_ESM.xls-Lung-Unnamed_0
Caption: RNA contamination in the majority of samples (Additional file 1: Figure S19, Additional file **7**)  Additional file 7: Table S6. Pairwise Differential Expression between time points with bulk RNA-sequencing data in three tissues

Genes (31): CAST, CLCA4, DONSON, DSP, EHF, H1-3, H1-4, IL36A, KLK6, KRT14, KRT6A, KRT6B, MT-ND3, NFKBIA, PHLDA2, RPL13, RPL34, RPL36, RPL37, RPL37A, RPL39, RPL41, RPS27, RPS28, S100A8, S100A9, SPRR1A, SPRR1B, SPRR3, TNFAIP3, TPPP3
Column: 13059_2019_1906_MOESM7_ESM.xls-Esophagus-Unnamed_0

Genes (20): CD74, DNAJB1, DUSP1, EEF1A1, FOS, FOSB, HLA-A, HLA-B, HLA-C, HSPA1A, HSPA1B, IL32, JCHAIN, MT-ND4L, RPL17, RPL41, RPS15A, RPS27, RPS27A, TPT1
Column: 13059_2019_1906_MOESM7_ESM.xls-Spleen-Unnamed_0

Paper: PMC6937944
